Paper: PMC10845137
Gene lists read by software from the paper's tables and supplementary files (Rummagene). Names were converted to human gene symbols, whatever the organism studied; row order is not kept.

Column: DataSheet_1.pdf-0-Unnamed_1
Genes (11): COL7A1, LOXL2, SLC6A8, PTHLH, LGALS1, GPC1, IGFBP2, ITGA2, BASP1, PMEPA1, FOXC2

Column: DataSheet_1.pdf-1-Unnamed_1
Genes (13): CXCL1, GADD45A, IGFBP3, LAMA3, TGM2, CADM1, FAS, FBN2, CXCL6, PDLIM4, SGCD, ECM1, DST

Column: DataSheet_1.pdf-2-Unnamed_1
Genes (12): COL16A1, COLGALT1, LAMC2, CAPG, EMP3, ITGB1, COPA, COL8A2, CTHRC1, ITGB3, PLOD3, NOTCH2

Column: DataSheet_1.pdf-3-Unnamed_1
Genes (11): SDC4, BMP1, DPYSL3, PLOD1, CD44, VIM, TGFB1, COL5A1, MSX1, PVR, PRSS2

Column: DataSheet_1.pdf-4-Unnamed_1
Genes (13): SGCB, MATN2, VEGFA, P3H1, OXTR, SAT1, MCM7, CALU, LAMA2, TNC, WNT5A, LAMA1, MEST

Column: DataSheet_1.pdf-5-Unnamed_1
Genes (12): SDC1, GEM, TFPI2, MMP14, PDGFRB, MMP1, FLNA, ITGB5, WIPF1, GLIPR1, ECM2, TGFBI

Column: DataSheet_1.pdf-6-Unnamed_1
Genes (12): FSTL3, GPX7, SLIT3, COL5A3, DKK1, IL15, ENO2, FGF2, SPP1, ELN, PFN2, MMP3

Column: DataSheet_1.pdf-7-Unnamed_1
Genes (11): PRRX1, QSOX1, CDH2, PPIB, COL6A2, CAP2, SPOCK1, CXCL8, SNAI2, PCOLCE, ID2

Column: DataSheet_1.pdf-8-Unnamed_1
Genes (13): SNTB1, SGCG, DAB2, BDNF, VCAM1, TPM4, MATN3, FZD8, COL3A1, EFEMP2, TNFRSF11B, ITGAV, NTM

Column: DataSheet_1.pdf-9-Unnamed_1
Genes (11): FBLN1, PLOD2, GREM1, CD59, VEGFC, TNFRSF12A, PMP22, RGS4, DCN, MGP, GADD45B

Column: DataSheet_1.pdf-10-Unnamed_1
Genes (12): FBN1, IL6, MMP2, LOX, TNFAIP3, LRP1, TGFBR3, PLAUR, TPM1, MXRA5, LRRC15, MAGEE1

Column: DataSheet_1.pdf-11-Unnamed_1
Genes (12): ITGA5, COL6A3, IGFBP4, NID2, ANPEP, CDH11, SERPINE1, TIMP1, CRLF1, COL1A2, THBS2, COL5A2

Column: DataSheet_1.pdf-12-Unnamed_1
Genes (12): PCOLCE2, BGN, COL4A1, LOXL1, FMOD, CDH6, FBLN5, PTX3, SERPINH1, COL12A1, FBLN2, SERPINE2

Column: DataSheet_1.pdf-13-Unnamed_1
Genes (13): SLIT2, FERMT2, COL4A2, RHOB, LAMC1, FSTL1, FAP, INHBA, GAS1, GJA1, IL32, THBS1, SPARC

Column: DataSheet_1.pdf-14-Unnamed_1
Genes (13): TIMP3, FN1, AREG, COL1A1, TAGLN, HTRA1, ADAM12, SFRP4, FUCA1, TPM2, JUN, SCG2, POSTN

Column: DataSheet_1.pdf-15-Unnamed_1
Genes (12): CXCL12, ABI3BP, NT5E, MYLK, THY1, SFRP1, MFAP5, ACTA2, LUM, COL11A1, CALD1, CCN2

Column: DataSheet_1.pdf-16-Unnamed_1
Genes (7): MYL9, APLP1, VCAN, EDIL3, COMP, CCN1, NNMT
